Gene lists read by software from the paper's tables and supplementary files (Rummagene). Names were converted to human gene symbols, whatever the organism studied; row order is not kept.

Genes (9): SBF2 CDK1 CYP11A1 CCND1 CYP19A1 E2F5 BCL2 PCNA FSHR
Column: ijms-26-10779.nxml-Table_1-Primer

Paper: PMC12609932
